Paper: PMC4822879
Source: Rummagene, which extracts columns of genes from supplementary tables. Genes are given as human symbols even where the study used another organism, and not in the table's order.

Column: pone.0152384.s004.docx-0-Factor_introduced_along_with_cMYC_plus_BMI1
Caption: and BMI1, markedly improved the efficiency of proliferation induction (Figure B in S2 Fig, **S1 Table**)  Fold increase of cell number at 6 weeks after introduction of various factors along with cMYC plus BMI1(DOCX)  Click here for additional data file
Genes (15): MLF1, AURKB, SOX2, E4F1, BUB1, MEIS1, PHC1, MLLT1, HOXA9, E2F2, CDT1, LYL1, BCL2, PBX1, CBX5
